Paper: PMC9007945
Gene lists read by software from the paper's tables and supplementary files (Rummagene). Names were converted to human gene symbols, whatever the organism studied; row order is not kept.

Column: 41598_2022_10261_MOESM3_ESM.docx-1-S
Caption: 75% of café cats tested lived in cafés holding over 30 cats (Supplementary Table **S1**)  Supplementary Tables
Genes (14): PSMD1 RPS13 RPS15 RPS16 RPS17 RPS18 RPS19 RPS20 RPS21 RPS23 RPS24 RPS25 RPS26 RPS5
